Paper: PMC11736010
Source: Rummagene, which extracts columns of genes from supplementary tables. Genes are given as human symbols even where the study used another organism, and not in the table's order.

Column: 41598_2025_86442_MOESM1_ESM.xlsx-Sheet1-Table_S6_List_of_IRDEGs
Genes (34): TGFBR3, VEGFA, FGF11, UBR1, PF4V1, TNFRSF14, IGF2R, A2M, CXCL5, CD244, TRIM5, NR1D1, IL16, VCAM1, HSPA4, NR2C1, SP1, PSMD6, PSMD14, TMSB4X, S100A11, PSMC4, CD72, VIPR1, ADIPOR2, CYLD, OGFR, SPP1, PLAUR, FABP5, RXRG, NEDD4, DDX17, LCN6

Column: 41598_2025_86442_MOESM3_ESM.csv--TF
Genes (23): USF2, USF1, FOXA1, CTCF, ESR1, JUN, CEBPB, MYC, RELA, JUND, STAT3, FOSL2, MAX, FOS, EGR1, HOXB13, ERG, RUNX1, HNF4A, NRF1, EP300, FOXA2, SPI1

Column: 41598_2025_86442_MOESM4_ESM.csv--RBP
Genes (27): RNPS1, CTCF, CPSF7, HNRNPC, PCBP2, YTHDF1, RBMX, PTBP1, U2AF1, G3BP1, ELAVL3, CSTF2, HNRNPM, YTHDF2, TARDBP, CHTOP, ELAVL1, FIP1L1, SCAF4, ILF3, CSTF2T, ALYREF, U2AF2, SRSF7, IGF2BP2, HNRNPA2B1, SCAF8

Column: 41598_2025_86442_MOESM5_ESM.xlsx-Sheet1-Symbol
Genes (1375): IL1RN, DEFB108B, ROBO2, GPER1, NR0B1, IL9R, BMPR1B, RBP1, IL7R, CXCL2, IL5RA, INSL4, CCL13, CXCR3, CD14, TGFBR2, SEMA4C, THBS1, CCR10, HLA-A, PGR, LTBP4, SEMA3B, CXCR6, TNFRSF14, CCL2, CLEC4M, TNFSF13B, CSHL1, FGF20, MAP3K14, TCHHL1, RAET1E, SCG2, DCK, GDF1, NMBR, PPP3CA, KIR3DL2, FLT4, HLA-DRA, BPIFA2, IFNA16, CRLF2, TNC, GFAP, CXCL5, APOBEC3H, GDF5, HNF4A, TAFA5, ABCC4, RBP7, CBLC, IL23R, MSTN, TGFB3, BPIFB2, FCGRT, NRP2, QRFP, ADIPOR2, TMSB10, HSPA5, HLA-DQB1, ZC3HAV1L, FAM3C, IL32, AGRP, PDK1, NR2F2, IL11RA, LTBP2, DEFB104A, OPRM1, AMBN, PLXNB1, IKBKB, ANGPTL7, SEMA3G, CMTM4, FABP4, MPL, PSMD14, IL22RA2, TAFA2, NR1H4, IFNA14, BPI, CD8A, APOBEC3A, CSF1, ESM1, IRF5, BPIFC, SECTM1, MTNR1B, LMBR1L, TRHR, NR4A3, PRTN3, TNFSF10, NCR1, PRDX1, JUND, PRF1, CD22, DEFB106A, CXCL12, GHR, TSHR, SEMA4F, EGFR, DEFB115, KIR3DL3, SEPTIN7, LANCL1, INS, ELANE, MIF, CIITA, PDF, AGTR2, CXCR2, PPY, SP1, HSPA1A, TMSB15A, LAT, NFATC4, CXCL6, IL2, TNFAIP3, FIGNL2, IL22, BIRC5, TNFSF8, PSMD8, FABP5, IL34, SOD1, PDIA3, IDO1, MAPK1, MTNR1A, RIGI, PGLYRP2, VIM, PROC, LACRT, IFNA5, SEMA6C, SDC2, UCN2, CTLA4, SEMA4D, C5, SFTPA1, IFNA10, LCN2, IL17A, F2R, PDGFA, NGFR, FLT3, PSMD6, CHGB, CCL7, CMTM6, FGF3, AVPR2, TNFSF15, PLXNA2, KIR3DL1, ARTN, GDF2, IL6ST, EPPIN, TAP1, ISG20L2, AEN, FABP7, CREB1, HJV, FABP9, TAPBPL, PDIA2, PSMC5, GPR17, CGB1, PSMC1, NR1D1, HDGF, ITGB2, FCER1G, FPR2, KIR2DL1, S100G, CMKLR1, NLRX1, AP3B1, KLRC3, GKN1, PTGER3, NCR2, DEFA6, NPPC, HTR3C, TNFRSF6B, CD48, NOX5, CRLF1, TKFC, LYN, BMP8B, CD3D, NR4A2, FASLG, DEFB130B, DLL4, ACVR2B, IL18R1, TNFRSF10C, IFITM1, GDF9, GPI, CHP2, GBP2, ANGPTL1, DEFB114, LCN8, TNFRSF11B, ICAM1, CKLF, ESRRG, IL1RAP, NTF3, CCL23, OXT, BACH2, SEMA3D, JAK2, GNRH2, RLN1, HLA-DRB5, S1PR1, STAB2, IL18RAP, CCL21, CDC42, SEMG1, SORT1, IGF1, S100A11, CCL18, ULBP2, MAVS, TMSB4Y, TEK, SCT, ANGPTL5, FSHB, HLA-C, LCN10, CD1D, CMTM8, C3AR1, FAS, CSF2RA, FGF1, IL13, GH1, IRF9, NR0B2, NRG3, PTPRC, HTR3B, DEFB105A, TAC1, MASP2, PAK2, TG, FAM3D, CHUK, GDF11, RAET1L, IFNA2, BMP8A, PSMD1, TRH, CX3CR1, KIR2DS1, LTB4R, CCL16, ANGPT1, CLCF1, AGT, EED, DDX17, ICAM2, IGF2, TANK, DUOX1, CCK, TINAGL1, C8G, GLP1R, SEMA5A, VEGFA, ULBP1, CXCL9, KLRD1, SEMA3C, GH2, CD4, SYK, HTR3D, HTN3, GRN, XCL2, SOS2, FGF19, CCL20, SEMA6B, RHOA, PIK3R1, LOC102723407, EGF, CMA1, LBP, IL21R, TNFRSF10D, HAMP, PRKCG, RFX5, EBI3, PSME3, FAM3B, PPP3R1, NTS, CMTM2, PGRMC2, STAT1, MC4R, BPIFB1, SPP1, CD74, GCGR, MAPK8, FABP3, FGF5, INSL6, TNFRSF17, OSM, PLAUR, IL3, OBP2B, MMP12, APOH, MSR1, MAP2K2, GZMB, AVP, LCN6, PGLYRP4, TNFSF18, NODAL, IL12RB2, HLA-DRB3, FCGR3A, FLT3LG, HSPA8, RSAD2, HLA-DQA1, IL7, FGF7, HSPA1B, S100A14, SERPIND1, CSF1R, TNFSF4, ESRRB, IL25, TMSB15B, CCL5, GDF15, GRB2, WNT5A, STC2, CCR7, IL17C, PAK3, MX2, ACKR4, IFNAR1, LTB4R2, BRAF, DEFB131A, IFNL2, FCGR2B, EDNRA, APOBEC3G, ACO1, SHC1, AMELX, ORM2, IFIH1, NRG1, IL16, NR2F1, S100A2, RETNLB, TLR2, BMP10, PAK6, SLC40A1, IL36G, IL12B, ISG15, CMTM3, SFTPD, ANGPTL3, LTBP3, NFAT5, IGH, CCL4L1, RARG, RABEP1, LCNL1, APOD, HCST, DEFA5, TNFRSF13C, EDN3, NUDT6, MDK, CALCR, PSMB8, PSMD5, DEFB4B, GHRL, IFNLR1, PPP3CB, GSK3B, BTC, CSRP1, NPR1, PTGS2, CCR1, TCF7L2, VEGFC, IL21, IL27RA, FGF23, PSMD7, FPR1, GNAI1, TNFRSF13B, MIA, HTR3E, JAG2, MET, PSMC2, FGF17, FGF12, MPO, SH2D1A, NPR3, INSL3, IRF1, GIP, DEFB112, CCL26, NR5A2, LTB, PTGER2, MC1R, UBXN1, ACTA1, PRKCB, AGER, RELB, FCGR3B, ROBO1, NRG4, IL20RB, APOM, PCSK2, ANGPT4, TGFBR1, CYLD, RBP5, CGA, IREB2, HRG, BECN1, BMP7, BPIFB6, HMOX1, BMPR1A, DCD, KLRC2, HSPA4, FYN, BMP5, PLCG1, SBDS, ANOS1, MMP9, ITK, RAET1G, SEMA3E, CXCL10, NR1D2, CGB3, HSP90AB1, DEFB1, PRLR, HGF, FGFRL1, JAG1, RORC, INHBA, CD1C, MICB, CYSLTR1, PTHLH, VAV3, APOBEC3F, PIK3CB, ULBP3, SERPINA3, S100A6, NOX1, PSMD13, CTSB, SLC11A1, CCL27, ESR2, CALCB, MLNR, PLXNB2, TNFRSF12A, SOCS1, MR1, NEO1, NR2E1, PPARG, TACR1, LILRB3, DEFB123, CD247, S100A7, AMH, TNF, CALCRL, SLPI, DEFB126, HLA-DMB, ACKR3, PMP2, TIE1, DEFB125, IL6, CD79B, LTBR, PSMD4, GREM1, IL36R, GUCA2A, INHA, TNFRSF19, AMHR2, BDNF, CACYBP, KIR2DS5, MC3R, CARD11, NCR3, CD1B, ADIPOR1, S1PR2, IL3RA, AIMP1, CRLF3, BTK, TRIM27, TNFRSF8, SDC1, GNLY, HNF4G, DHX58, SEMA3F, HLA-DRB1, TNFRSF18, CMTM1, NFYB, GDF6, ERAP1, CXCL17, TLR8, PRL, S100Z, IRF7, CCL28, IL2RA, NPFF, OPRK1, SDC3, CRH, PSMC6, DEFA1, OBP2A, UCN, NFKBIB, FGF22, NFKBIA, SPINK5, CXCL8, AR, CCL15, STING1, TPM2, GPR32, RXFP2, FABP2, RELA, IGL, DEFB107B, CXCL3, IGF1R, SHC4, ESRRA, PTPN11, CD209, IKBKE, CCL3L3, TNFRSF25, PAEP, CRABP2, PNOC, CRP, PPP4C, C5AR2, THRB, PROCR, GAL, KIR2DL4, IL12A, NR1H3, EDN2, PSMD10, NPY, IFNA17, CRABP1, CXCR5, IL15, HLA-B, DEFB130A, LMBR1, TNFRSF10A, PSMC3, CYBB, CHIT1, VAV1, PDGFRL, ADRM1, CR2, CAT, DEFB103B, S100A8, SYTL1, CD28, PLXNB3, RNASEL, KLRC4, DEFB107A, HLA-E, DEFB134, CD40, LCN1, GALR3, ZYX, CLEC11A, NOS2, MARCO, ISG20, BPIFA1, LGR6, PTH2R, EPOR, CALCA, IL31, PAK4, KIR2DL5A, TAPBP, TNFSF14, MALT1, DES, NFKBIE, VEGFD, CCL3, PRLH, IFNA7, STC1, IL20RA, CNTFR, IL26, CSF2, CSH2, LALBA, IFNB1, CD40LG, SRC, NR2C2, PF4V1, CD1A, SEM1, IL10RB, ENG, SEMA4G, FLT1, IGK, AZGP1, MYDGF, IL17RE, DEFB4A, IFNGR1, MX1, LCN9, NCK2, TRPC4AP, TLR4, GCG, ADIPOQ, TOR2A, PSMD2, BMP15, NR5A1, PLSCR1, FGA, IL4, TRAF3, NFATC1, TUBB3, HLA-DRB4, LECT2, IL38, IL1A, BRD8, VDR, DEFA4, HBEGF, GHRH, TGFB2, IL1R1, DEFB116, FGF16, UNC93B1, LCN12, HTR3A, HTN1, UTS2B, KDR, AKT1, CCRL2, TXLNA, CD86, GDF10, ILK, OSTN, EDN1, TFRC, OXTR, INSR, LRSAM1, IL17RD, PTGFR, CCN3, CCL4L2, S100A9, CST4, TPT1, LEFTY1, REG1A, LCP2, LEAP2, CETP, LYZ, CER1, GREM2, DEFA1B, AKT3, TNFSF13, INS-IGF2, KCNH2, NDP, EREG, FGF4, BMP6, CRIPTO3, VGF, CCN1, KL, NEDD4, KNG1, PIK3CA, CCN2, UTS2, PGLYRP1, ACVR1B, PIK3CG, DEFB128, KITLG, NGF, IFI30, NOD2, PLCG2, DUOX2, CRIPTO, EIF2AK2, PIK3R5, PDYN, NMB, CTSE, FGF18, DEFB118, ACTG1, CSPG5, PML, CGB7, NFYC, MICA, CD244, SLC22A17, VIPR2, CSF3, CCR9, IL2RG, FGFR1, MANF, CAMP, PMCH, NR2E3, IL17RC, OSMR, MASP1, IL22RA1, PIK3R2, SEMA5B, TRIM22, PLXNC1, CDK4, DEFB110, MBL2, TYMP, BPIFB4, CTF1, CD320, LGMN, BMP1, TNFRSF21, PRLHR, DEFB124, R3HDML, REG3G, PTGDR2, SKIC2, RASGRP3, CSF3R, APLNR, OGFR, CASP3, NDRG1, AREG, CXCL13, ITGAV, MUC4, PCSK1, CXCL1, ZAP70, HLA-G, UMODL1, IL36A, PSMC4, S100A5, TLR7, PTGER1, ACKR2, IL12RB1, GALP, SEMG2, TYROBP, RNASE2, CXCL14, CCR8, IAPP, SLC29A3, SLURP1, PPIA, C3, HCK, LHB, STAT3, PLXNA1, CD3G, PDGFRB, PLAU, CDH1, CANX, TNFRSF9, BMPR2, CSH1, IGF2R, CHP1, LTF, POMC, PPARD, KLRK1, SEMA6A, CCL4, ARG2, PTN, VTN, GHSR, FGR, PPARA, NRAS, ERAP2, IFNAR2, AKT2, MAP2K1, TSHB, CD72, LIF, KIR2DL3, LHCGR, NFYA, NR6A1, MC2R, VCAM1, WFDC2, S100A1, IKBKG, MUC5AC, MLN, IFNK, PI15, HDAC1, S100B, PDGFC, MAPT, ARRB1, ADRB2, CD70, GDF7, VAV2, BPHL, IFNW1, RBP4, LIMS1, SSTR1, SEMA4A, DEFB106B, CD79A, AVPR1B, CALR, VIP, GHRHR, IL17RB, PGLYRP3, CXCR1, AZU1, PRKCQ, BMP3, GMFB, FGF13, DAXX, IL10RA, CCL19, BCL3, PTAFR, IL24, PSMD3, PTGDR, AHNAK, PSMD11, PSPN, BLNK, CHGA, CSK, TNFRSF4, RAC2, MAP3K8, IFNA8, JAK1, SSTR5, GDNF, ACVRL1, CTSS, BMP2, SOCS3, KLKB1, RETN, RBP2, PLA2G2A, CD1E, GNRHR, F2RL1, IL1R2, INSL5, AQP9, SPAG11A, RAC3, CYSLTR2, IL33, RXFP3, FGF9, ESR1, CCL3L1, PIK3R3, GNRH1, RARA, S100A3, ICOS, IL4R, HLA-DQA2, LIFR, NCK1, DMBT1, TSLP, CNTF, PPP3R2, HSPA1L, CCR4, HLA-DOB, PF4, VIPR1, CDNF, BPIFB3, SPAG11B, APLN, IL37, TNFRSF10B, TAFA1, IFNGR2, LEFTY2, NOD1, CLDN4, IL36RN, PSME2, CD81, PRKCA, IL10, NR2F6, HMGB1, TMSB4X, DEFB129, XCL1, LOC102724971, S100A16, CX3CL1, SAA1, TEC, IFNA1, KIR2DS3, CCL22, RXRB, SHC2, SH3BP2, IL9, ROBO3, MCHR1, A2M, IL27, CGB8, NCOR2, TAP2, IFNA4, CTSL, CGB5, PTK2B, TNFRSF1A, FGF11, IFNA6, CD8B, DEFB135, IL33R, FGF6, GPHB5, CORT, GPHA2, SLIT2, CCL24, KRAS, GPR33, FABP6, ADA2, FABP12, ARAF, BCL10, RABEP2, VEGFB, OASL, INHBE, GALR2, DEFB113, PENK, GRAP2, MAPK14, CRHR1, HSPA6, PPBP, IL19, NFATC3, IL20, RXRG, WFIKKN1, PAK5, NRTN, TAFA4, ACKR1, NR4A1, FSHR, ITGAL, NR2C1, SEMA6D, SDC4, NRG2, PPP3CC, ACVR2A, OSGIN1, NFKBIZ, S100A12, CXCL11, TK2, CCL14, IL23A, ADRB1, ORM1, CXCR4, CCL17, ANGPTL2, ELAVL1, OAS1, INHBB, DEFB131B, ANGPTL4, NR1I2, CTSG, XCR1, PDCD1, DEFB105B, PLXNA4, ECD, TNFRSF1B, THRA, TNFRSF11A, CBL, SH2D1B, IL5, AGTR1, BST2, PROK2, TBK1, CELA1, GDF3, TLR3, DEFB103A, DKK1, RNASE3, ENDOU, SCGB3A1, FGFR4, PROK1, RLN3, PRDX2, MAPK3, GRK2, NFATC2, LTBP1, ADM, ALB, FCN2, IL11, PTK2, CCL8, ACVR1C, HFE, IL17F, NENF, CCR5, KIR2DS4, EDNRB, IFNL3, PDGFD, SLIT1, IFNA13, PLAAT4, NR1H2, DEFB104B, NFKB1, INPP5D, PDGFRA, NR3C1, RNASE7, PTX3, UCN3, PTPN6, SCTR, CMTM5, NPPB, APOBEC3C, S100A13, AVPR1A, NR3C2, PI3, TAFA3, SEMA3A, CD19, IL6R, LEP, OGN, EPO, PTH, IL1B, UBR1, DEFA3, NOX3, TXK, TFR2, S100A10, INHBC, TGFA, CBLB, ELN, CSF2RB, MCHR2, RORB, PLTP, PIK3CD, ECPAS, CRHR2, SSTR2, TRIM5, GMFG, IL15RA, FGFR3, CCR6, SOS1, SAA2, CXCL16, LPA, RORA, HRAS, ANGPTL6, ADCYAP1R1, OLR1, LCN15, FOS, PTGER4, IL13RA1, TGFBR3, RAC1, PAK1, PTH2, GLP2R, IFNL1, FGF21, IFNA21, HLA-DMA, NR1I3, DEFB119, IL17RA, HSPA2, PGC, EPGN, IL17B, HTR1A, PLXND1, KLRC1, SLC10A2, PYY, HLA-DPB1, IFNG, BPIFA3, RXFP1, SFTPA2, THPO, BMP4, FGF2, HLA-F, LGR4, PTGDS, RASGRP1, HSP90AA1, NPPA, IL17D, CRIM1, CD3E, TNFSF11, RFXANK, GIPR, LRP1, DEFB132, LTA, NOS1, BID, TGFB1, PTH1R, FURIN, FGFR2, OPRL1, OPRD1, PGF, HDGFL3, LCK, DEFB136, ADM2, IFNE, RLN2, COLEC12, ANXA6, JUN, PLXNA3, CCL1, LGR5, FGF14, CCL11, CCL25, S100A7A, NOX4, TYK2, HLA-DPA1, NTF4, IL13RA2, B2M, GRP, CMTM7, C5AR1, TLR1, CCR3, IL36B, TNFSF12, SEMA7A, GAST, LEPR, TNFSF9, RAF1, DEFB121, NAMPT, KIR2DL2, S100P, SST, FGF8, ZC3HAV1, DEFB127, HLA-DOA, SHC3, RFXAP, COLEC10, IRF3, IL2RB, RXRA, FGF10, RARB, PDGFB, TMPRSS6, SEMA4B, CGB2, PSME1, ADAR, NRP1, IL18, IL31RA

Column: 41598_2025_86442_MOESM6_ESM.xlsx-Sheet1-Liu
Genes (17): GZMA, LEP, IRF8, IL1B, CD2, CD247, CCR7, CD48, CD3D, HLA-DPA1, ITK, GZMK, IL18, CCL2, CD8A, HLA-DRA, IL7R
